Paper: PMC8538483
Source: Rummagene, which extracts columns of genes from supplementary tables. Genes are given as human symbols even where the study used another organism, and not in the table's order.

Column: toxins-13-00729.nxml--Duodenum; toxins-13-00729.nxml--Jejunum; toxins-13-00729.nxml--Ileum; toxins-13-00729.nxml--Ceca
Caption: for Biotechnology Information and US National Library of Medicine (NCBI), which are shown in **Table 11**  Oligonucleotide primers used for gene expression of selected targets by quantitative real-time PCRGAPDHACTBAhR PathwayAhR1AhR2ARNTP23XAP2CYP1A1CYP1A2CYP1B1Nrf2 PathwayNrf2Keap1CATSOD1GPX2HMOX1NQO1GSTA2Heat Shock ProteinsHSP70HSP90NFκΒ PathwayTLR2BTLR4NF-κB1IKKaTNFaGut Barrier IntegrityOCLNZO1ZO2CLDN1CLDN5MUC2
Genes (13): AIP, ARNT, CAT, CYP1A1, CYP1A2, CYP1B1, GPX2, GSTA2, HMOX1, HSPA1A, NQO1, PTGES3, SOD1

Column: toxins-13-00729.nxml--Target
Genes (21): ACTB, AIP, ARNT, CAT, CLDN1, CLDN5, CYP1A1, CYP1A2, CYP1B1, GAPDH, GPX2, GSTA2, HMOX1, HSPA1A, MUC2, NQO1, OCLN, PTGES3, SOD1, TJP2, TLR4
